Source: Rummagene, which extracts columns of genes from supplementary tables. Genes are given as human symbols even where the study used another organism, and not in the table's order.

Genes (138): ABCA5, ADAMTS20, ADO, AHNAK2, ALPK1, AMFR, ANKRD13C, AP1S2, AP3M1, AP4B1, ARFGAP2, ARHGAP25, ARK2C, ATG16L2, ATRNL1, AVL9, BDP1, BLM, BMP1, BPTF, BRCC3, BRD1, C5orf15, C8orf34, CCNA1, CD274, CEP192, CERT1, CHD1L, CLIP4, COG3, COPS2, CRK, CRMP1, CUL5, CYYR1, DAP, DDO, DFFB, DMTF1, DNM1L, DTWD1, EDEM1, ELP2, EMG1, EMP1, EPC2, EPN2, EXOSC8, EZH1, FAT4, FHL1, FKBP9, GALNT11, GGNBP2, GLIS3, GNG2, HABP2, HACE1, HECTD2, HKDC1, HMGA2, HSPA14, HSPG2, IDI1, LIMS3, MAP3K8, MASTL, MBNL1, MCCC2, MFN1, MFSD8, MTM1, MTMR10, MYB, NCOA6, NFX1, NIP7, NPAS2, OCIAD2, PAAF1, PBRM1, PCK2, PDLIM1, PFKFB4, PHAF1, PHF20, PLEKHG3, PPA1, PPARGC1A, PPFIBP1, RAB3GAP2, RAB4B, RANBP17, RASD1, RC3H2, RECK, REV3L, RNFT2, RNPEP, RPUSD3, RSBN1, RWDD3, S1PR3, SCARB1, SCD, SEC24C, SETD2, SLC16A9, SLC25A3, SLC38A6, SLC4A7, SLCO3A1, SMARCAD1, SNAPC3, SNRNP48, SRP72, SUV39H1, SUV39H2, SYBU, TF, TMEM87A, TRAFD1, UGT2B4, UHRF2, USP44, YME1L1, ZMYND8, ZNF275, ZNF341, ZNF397, ZNF518A, ZNF547, ZNF638, ZNF714, ZNF726, ZNG1B, ZNG1F
Column: JCMM-24-11254-s001.xlsx-Supplementary_Table_1-starbase_microRNA
Caption: Table S1  Click here for additional data file

Genes (24): AK6, ATP5MC3, CAMK1D, CNTN1, CXADR, ERO1B, GAREM1, LHFPL6, MCPH1, MOSMO, MTCL2, NKAPD1, PARPBP, PLPP6, PRDM11, PRTG, RUBCNL, SEMA4D, STIMATE, SYS1, TCAIM, TCIM, TMEM121B, UMAD1
Column: JCMM-24-11254-s001.xlsx-Supplementary_Table_1-starbase_miRDB
Caption: Table S1  Click here for additional data file

Genes (17): ADGRD1, BCL11A, CDC14B, COA7, DCPH1, ERO1A, GREB1L, JADE2, NEMP1, NEXMIF, NSD2, OGT, PTBP3, QTRT2, SATB1, SEMA3B, WASHC4
Column: JCMM-24-11254-s001.xlsx-Supplementary_Table_1-starbase_mirDIP
Caption: Table S1  Click here for additional data file

Genes (1149): A1CF, AACS, AAK1, AARS2, ABHD10, ABI2, ABL1, ABLIM1, ACAA2, ACADL, ACER2, ACER3, ACOX1, ACSL3, ACSL5, ACSM2A, ACTR2, ADAR, ADH1B, ADH5, ADNP, AEN, AFTPH, AGPAT4, AGTPBP1, AHCTF1, AIF1L, AKAP1, AKAP13, AKT2, AKT3, ALDH1L2, ALDOA, ALG1, ALG10B, ALG13, ALKBH1, ALS2, AMPD2, ANGEL2, ANKLE2, ANKRD1, ANKRD46, AP5M1, APEX1, APEX2, APLN, APMAP, APOL6, APOLD1, APTX, AQR, ARC, ARFGEF2, ARHGAP17, ARHGAP18, ARHGAP19, ARHGAP28, ARHGAP35, ARHGEF12, ARIH1, ARIH2, ARL5B, ARMC5, ASB8, ATAD3A, ATE1, ATF1, ATF6, ATG13, ATL2, ATL3, ATP2B2, ATP6V0A1, ATP6V1E1, ATP7B, ATP8B1, ATXN2L, ATXN7, B3GAT2, B4GALT4, B4GALT5, B4GALT6, BAG5, BAP1, BBS10, BCAP29, BCAT1, BCKDHB, BCL2L11, BCR, BDNF, BET1L, BHLHE22, BID, BIVM, BLOC1S6, BMP2K, BNC2, BORA, BRAP, BRI3BP, BRK1, BSN, BTF3L4, BTRC, BUB3, BZW1, C14orf132, C17orf58, C19orf12, C19orf81, C1D, C1QTNF6, C1orf210, C3orf52, C5orf22, C5orf24, C8orf58, C9orf152, CA13, CACUL1, CALML4, CAMK4, CANT1, CARM1, CASKIN2, CASP2, CBX2, CCDC3, CCDC50, CCDC51, CCDC85C, CCDC88C, CCNG2, CCSAP, CCSER2, CD109, CD276, CD302, CD83, CD93, CD99L2, CDC50A, CDCP1, CDH24, CDK10, CDK12, CDON, CDR2L, CELSR2, CENPK, CENPO, CEP19, CHCHD7, CHDH, CHRAC1, CHST15, CILK1, CIRBP, CISD1, CISH, CLCC1, CLCN6, CLDN15, CLDN3, CLEC14A, CLEC2D, CLIP2, CMTR2, CNNM2, CNOT11, CNOT6L, COA6, COL18A1, COPA, CORO2B, COX19, CPT1A, CPT2, CREBL2, CRLF3, CRP, CRY2, CSF3, CSGALNACT1, CSTF2T, CSTPP1, CTDSPL, CTNND1, CTPS2, CTTNBP2NL, CUL4B, CX3CL1, CXCL1, CXCL2, CXorf38, CYB561, CYP2A7, CYTH3, CYTIP, DAB2IP, DCAF10, DCAF16, DCBLD1, DCTN2, DCUN1D2, DDB1, DDI2, DDT, DDX18, DDX54, DELE1, DENND2C, DENND2D, DERA, DFFA, DGCR8, DGKH, DHRS4, DHRS4L2, DIAPH1, DLG3, DMKN, DNAJB14, DNAJB6, DNAJC15, DNAJC30, DOCK5, DOK7, DPF1, DPYSL5, DSN1, DSP, DST, DTL, DUSP18, DUSP2, DUSP3, DYNLT1, DZIP1, DZIP1L, E4F1, EARS2, ECT2, EEF1A1, EEIG2, EFHC1, EGFL7, EGFL8, EHBP1, EHHADH, EIF3B, EIF3M, ELAC1, ELF3, ELOVL2, ELOVL4, ELOVL7, ELP6, EMB, EMC8, EMP2, ENPP1, ENSA, ENTPD5, ENTPD6, ENTPD7, ENTR1, EOGT, EP300, EPB41L4B, EPHA2, ERBB3, ERC1, ERLIN1, ERLIN2, ERMP1, ERP44, EXOSC2, EXPH5, EXTL3, EZR, F11R, F2R, FADD, FAM110A, FAM117B, FAM120AOS, FAM167A, FAM168A, FAM174C, FAM219A, FAM47E-STBD1, FAM53C, FAM81A, FAN1, FANCG, FAP, FARSA, FASN, FBN2, FBXL15, FBXL18, FBXL2, FBXL20, FBXO17, FBXO25, FBXO28, FBXO31, FBXO32, FBXO48, FBXW2, FER, FERRY3, FEZ2, FGF5, FGFBP3, FHDC1, FIGN, FITM2, FIZ1, FLOT2, FLVCR2, FNBP1L, FOSL2, FOXK2, FREM2, FREM3, FRMD3, FRMD8, FRS2, FSAF1, FSTL1, FSTL3, FUT1, FUT4, FZD1, FZD5, GALC, GALNT10, GALNT2, GALNT4, GAN, GAPVD1, GATAD2B, GFRA1, GGCT, GIMAP8, GINS1, GJC1, GK5, GLCE, GLIS2, GLP2R, GLYCTK, GM2A, GMDS, GMFB, GMPS, GNA12, GNAQ, GNB5, GNE, GNG13, GNPDA2, GOPC, GOSR1, GOT2, GPATCH11, GPATCH2L, GPBP1, GPD1, GPN2, GPR107, GPR155, GPR156, GPR174, GPR39, GPRIN3, GPSM2, GPSM3, GPX7, GRB10, GREM2, GRHL2, GRK4, GRK6, GRPEL1, GRWD1, GTF2H5, GTF2IRD2, H2AC11, H2AJ, H2BW2, H6PD, HADH, HAUS6, HECW2, HEMK1, HEXA, HGH1, HGS, HGSNAT, HHIP, HIC2, HIPK1, HJURP, HK2, HLA-B, HMGCS2, HNMT, HNRNPC, HNRNPU, HPS4, HSBP1, HSD17B2, IBA57, ICAM2, ICOSLG, IDS, IER5, IFI44L, IFNAR2, IFT122, IGFBP5, IGSF3, IGSF9, IL10RA, IL13RA1, IL21R, IL6R, INF2, INO80, INPP4B, INPPL1, INSIG2, INSYN2A, IPO5, IPO8, IPO9, IQCE, IQSEC1, IRAK2, IRAK4, IREB2, ISX, ITGA1, ITGA3, ITPRIPL2, JAM3, JRKL, KAT6A, KAT7, KATNA1, KATNAL1, KBTBD6, KBTBD7, KCNAB2, KCND3, KCNK1, KCTD12, KCTD2, KCTD20, KDM1A, KDM2A, KDM3B, KDM5A, KIAA0040, KIAA0232, KIAA0930, KIAA1958, KICS2, KIF21B, KIF3B, KIF7, KLF6, KLF7, KLF8, KLHDC10, KLHL21, KLHL22, KLHL28, KLHL3, KLHL42, KMT2E, KNTC1, KPNA4, KPNA5, KRCC1, KSR1, KSR2, L3MBTL2, LAMB4, LARP1, LDHA, LDLRAD3, LDLRAP1, LEF1, LEMD2, LFNG, LIMD1, LIN52, LIN54, LIN9, LMOD1, LNPEP, LPP, LRRC58, LRRK2, LSM11, LUC7L, LUZP1, LZTR1, M6PR, MANBAL, MANEA, MAP2, MAP2K1, MAP3K2, MAP3K7, MAP3K9, MAPK1, MAPK7, MARCKSL1, MARS2, MAVS, MBD3, MBIP, MCL1, MCTP2, MDFIC, MEAF6, MECP2, MED15, MEF2D, MEGF9, METAP1, METTL16, METTL21A, METTL8, METTL9, MEX3B, MGLL, MID1, MIDN, MIMS1, MIS12, MKI67, MLH3, MLXIP, MLYCD, MME, MMP3, MOAP1, MOCS2, MORC3, MORN4, MOSPD2, MOXD1, MPPE1, MPRIP, MPZL1, MPZL3, MRGBP, MRPL10, MRPL3, MRPL30, MRPS16, MRPS27, MRRF, MRTFB, MS4A4A, MSI1, MSL3, MT1F, MTF1, MTMR9, MTR, MTRF1L, MTX3, MXD4, MYBL2, MYCBP2, MYH9, MYO5A, MYO9A, N4BP2, NAA30, NACC2, NADK2, NAPB, NBN, NCAM2, NCBP2, NCEH1, NCOA2, NCOR1, NDFIP2, NDUFA10, NDUFA5, NDUFAF6, NEK7, NET1, NFATC4, NFE2L1, NFYA, NFYB, NGRN, NIPA1, NKIRAS1, NKX2-4, NLRP5, NOL10, NOM1, NOP10, NOTCH3, NPC1, NPR3, NPTXR, NRBP1, NTPCR, NUAK2, NUCKS1, NUDT17, NUFIP2, NUMB, NUP43, NUP50, NXPE3, OBI1, OCLN, OLA1, OLFM1, OLFML2A, OLR1, OPA3, OPCML, OSBPL2, OSBPL5, OSBPL8, OTUD3, OXR1, OXSR1, PA2G4, PAFAH2, PAG1, PAH, PAK2, PALS1, PANX1, PAPLN, PARN, PBXIP1, PCDHA1, PCDHA10, PCDHA11, PCDHA12, PCDHA13, PCDHA2, PCDHA3, PCDHA4, PCDHA5, PCDHA6, PCDHA7, PCDHA8, PCDHAC1, PCDHAC2, PCMTD2, PCSK5, PCYOX1, PDE4D, PDE8A, PDIK1L, PDK2, PDP2, PDPR, PDXK, PDZD8, PET117, PEX19, PEX5, PFKL, PHACTR2, PHC2, PHF14, PHF19, PHLDA1, PID1, PIGM, PIGO, PIN4, PINK1, PIP4K2B, PISD, PIWIL2, PKP1, PLA2G4F, PLCB1, PLEK, PLEKHA2, PLEKHA6, PLEKHG5, PLS1, PLXNA1, PNO1, PNPO, POC1B-GALNT4, POFUT2, POGK, POLE, POLR1A, POLR2H, POLR3B, POLR3D, POLR3H, PON2, POU2F2, PPARGC1B, PPFIA1, PPIG, PPIL2, PPIP5K1, PPIP5K2, PPP1CA, PPP1R12B, PPP1R16B, PPP1R2, PPP1R27, PPP1R3B, PPP1R8, PPP6R3, PPT1, PREX1, PRKAB2, PRMT6, PROCR, PROS1, PRPF40A, PRPS1, PSAP, PSMC6, PSME3IP1, PSMG4, PTBP2, PTCD3, PTPN18, PURB, QSOX1, RAB18, RAB21, RAB22A, RAB23, RAB30, RAB39B, RAB3B, RAB3D, RAB40C, RAB4A, RAB8B, RAG1, RAI14, RASA2, RASA3, RAVER2, RBBP4, RBM12, RBM15B, RBM23, RBM33, RFC1, RGMB, RGS16, RGS2, RGS5, RHBDD1, RHOBTB1, RIMOC1, RIMS1, RIMS2, RIMS3, RIOK1, RIOK3, RMI2, RNASE1, RNASEH1, RNF146, RNF152, RNF170, RNF213, RNF41, RNFT1, RNPEPL1, RPA2, RPIA, RPL13, RPP25L, RPS3, RPS6KA2, RPS6KC1, RPS6KL1, RPUSD1, RRAS2, RRP15, RSAD1, RSKR, RSL1D1, RUNDC1, RYK, S1PR1, S1PR2, SALL4, SAMD12, SAMD4A, SAMD8, SAP30L, SAPCD2, SAR1A, SARM1, SBNO1, SC5D, SCAMP3, SCG5, SCYL2, SCYL3, SDC1, SDR39U1, SEC23IP, SEL1L, SEMA4B, SENP2, SENP8, SERTAD4, SESN3, SESTD1, SETX, SF3A1, SFMBT2, SFT2D2, SFXN1, SFXN3, SGPL1, SH3BP2, SH3BP5, SH3KBP1, SH3PXD2B, SHF, SHH, SHISA2, SHISA5, SIGLEC1, SIKE1, SIM2, SIRAL2, SIRPA, SIRT3, SIX2, SIX5, SKA3, SKAP2, SLAIN2, SLC12A4, SLC15A4, SLC16A7, SLC1A4, SLC25A11, SLC25A29, SLC25A30, SLC25A43, SLC25A45, SLC25A5, SLC27A1, SLC30A1, SLC30A10, SLC31A1, SLC35B4, SLC36A1, SLC37A3, SLC38A10, SLC39A14, SLC39A8, SLC39A9, SLC44A1, SLC47A1, SLC49A4, SLC6A14, SLC7A1, SLC7A5, SLC7A6, SLC9A1, SLC9A6, SLC9A8, SLITRK6, SLK, SLX9, SMC5, SMIM8, SMPD4, SNCG, SNTB2, SNX1, SNX11, SNX21, SNX27, SOAT1, SOD1, SORBS1, SPAST, SPATA2L, SPICE1, SPRING1, SPRTN, SPRYD3, SRCIN1, SRD5A1, SRP14, SRSF3, SSH2, SSH3, SSR3, ST6GAL1, STAT5A, STEAP3, STING1, STPG1, STRADA, STRN, STX1A, STX7, STXBP4, STYX, SUDS3, SULT4A1, SUMO1, SUMO3, SYAP1, SYNCRIP, SYNJ2BP, SYNM, SYNPO, TAB1, TAF1C, TAF2, TAF8, TANC1, TASOR, TATDN3, TBC1D16, TBC1D20, TBC1D2B, TBC1D30, TBC1D5, TBL1X, TBL2, TBPL1, TCF12, TCF4, TDRP, TENT2, TEX2, TEX261, TFAM, TFRC, TGFA, TGFBR2, TGM2, THBS2, THSD4, THUMPD1, TIA1, TICAM2, TIFA, TIMCC, TIMM10, TIMM50, TINF2, TLCD3A, TLL1, TMC7, TMCC3, TMED7, TMED7-TICAM2, TMEM101, TMEM150C, TMEM164, TMEM178B, TMEM181, TMEM201, TMEM254, TMEM39A, TMEM50B, TMEM59, TMEM65, TMF1, TMT1A, TMTC3, TMX4, TNFAIP3, TNFRSF10D, TNKS2, TNPO3, TOR3A, TOX4, TP53INP1, TP53INP2, TPK1, TPM3, TRABD2A, TRAF1, TRAF5, TRAPPC10, TRAPPC14, TRDN, TRIAP1, TRIM13, TRIM36, TRIM66, TRIM71, TRIQK, TRMT2A, TRPS1, TRRAP, TRUB2, TSEN54, TSPAN1, TTC4, TTF2, TTPAL, TTR, TTYH3, TUB, TUFT1, TULP4, TWSG1, TXLNA, TXNDC5, TXNIP, TXNL4B, UBE2H, UBE2L6, UBN1, UBR7, UBXN2A, UBXN4, UBXN7, UGGT1, UNC119B, UQCC6, URB2, UROS, USB1, USP14, USP22, USP4, USP45, USP47, USP6NL, USP8, USP9X, UTP25, VAMP7, VCAM1, VCF2, VCPIP1, VIPAS39, VMA12, VPS18, VPS26A, VPS35, VPS9D1, VWA1, WARS2, WDFY1, WDR31, WDR82, WNK2, WWC1, WWC2, XPO5, XRCC5, XRN1, XYLT1, YEATS2, YIPF6, YTHDC1, YWHAG, ZBTB21, ZBTB37, ZBTB43, ZC3H4, ZDHHC18, ZDHHC23, ZDHHC3, ZDHHC7, ZFAND5, ZFP82, ZFYVE1, ZKSCAN1, ZKSCAN5, ZKSCAN8, ZMYM2, ZMYM5, ZNF112, ZNF12, ZNF134, ZNF141, ZNF200, ZNF207, ZNF217, ZNF22, ZNF226, ZNF236, ZNF257, ZNF266, ZNF28, ZNF286A, ZNF324, ZNF333, ZNF33B, ZNF44, ZNF440, ZNF443, ZNF449, ZNF462, ZNF500, ZNF507, ZNF514, ZNF550, ZNF561, ZNF562, ZNF594, ZNF614, ZNF620, ZNF621, ZNF623, ZNF624, ZNF681, ZNF691, ZNF70, ZNF710, ZNF784, ZNF793, ZNF799, ZNF805, ZSCAN2, ZSWIM5, ZUP1, ZWINT, ZXDB
Column: JCMM-24-11254-s001.xlsx-Supplementary_Table_1-starbase_TargetScan
Caption: Table S1  Click here for additional data file

Genes (5): ABCB5, ARHGEF38, CLEC12A, PLEKHA5, RNF6
Column: JCMM-24-11254-s001.xlsx-Supplementary_Table_1-microRNA_miRDB
Caption: Table S1  Click here for additional data file

Genes (207): ABHD12B, ACO1, ACOT11, ADAP2, ADGRA3, ADGRG6, AFAP1L2, ALKAL1, ANGPT2, APCDD1L, ATP23, ATXN3, BEX3, BNIPL, C1QL3, C20orf202, C2orf80, CAGE1, CAPSL, CARD8, CCNI2, CDHR3, CENPW, CFAP126, CHRDL1, CIART, CIPC, CLEC2B, CNGA3, CRACD, CRB1, CREG2, CRISPLD2, CTSO, CYB5D1, CYBB, DAAM2, DAPP1, DCPH1, DDX60L, DIAPH2, DNAH5, DNAJC3, DPH5, DYDC2, ECT2L, EDRF1, EIF1AY, ERICH3, ERO1A, ERO1B, ETV3L, ETV7, FAM241A, FCGR1A, FCRL5, FGF12, FHL2, FIRRM, FSIP2, FUCA2, FUT8, G6PC2, GEMIN8, GLI2, GLYAT, GPC5, GPC6, GPR12, GPR37, GRM1, HSPA12B, INSC, INTU, IQCB1, IRAK1BP1, KALRN, KDM7A, KIAA1210, KMT5A, KMT5B, KNDC1, KRT82, KRTAP4-2, KRTAP4-5, LAX1, LPAR5, LRP12, LRP2BP, LRRC28, LRRTM2, LRRTM3, LY6G5B, MBLAC2, MDH1B, MESD, MFAP3L, MMAA, MNDA, MPV17L, MSH2, MTERF1, MTURN, MTUS2, MUC19, NAMPT, NBEAL1, NCBP3, NEMP2, NEU3, NKAPD1, NSUN7, NUDT6, NUP205, NUP88, OPN5, P2RY13, P2RY8, PABIR1, PABPC5, PAX3, PCNX1, PDE4DIP, PELI1, PEX12, PHC3, PHF12, PHF8, PHTF1, PIGR, PLA2G4C, PLB1, PLPP3, PLPP6, PLPPR1, PPP3R2, PRELID2, PRKG2, PRPF38A, PRR27, PTAFR, PTCD2, PTGS1, PUS7L, QDPR, QPCTL, QTRT2, RALGAPA1, RASA1, RHOH, RIOX2, RIPK1, RIPOR2, ROCK1, RPS24, RTL4, SENP6, SFPQ, SFRP2, SFTPA1, SIK3, SLC13A1, SLC22A25, SLC25A21, SLC26A8, SLC36A2, SLC4A4, SNRPE, ST7L, STARD4, SYT10, TBX4, TENT5D, TERB2, THRA, TLNRD1, TLR8, TMEM182, TMEM35A, TMPRSS4, TOX3, TRIM46, TRIM52, TRPM3, TSPAN2, TTLL3, UBA5, ULBP3, UPK3B, USP26, UTP11, VSTM2A, WDCP, ZBTB1, ZC3HAV1, ZDHHC15, ZFP28, ZIC1, ZNF366, ZNF451, ZNF540, ZNF577, ZNF648, ZNF69, ZNF696, ZNF699, ZNF90
Column: JCMM-24-11254-s001.xlsx-Supplementary_Table_1-microRNA_TargetScan
Caption: Table S1  Click here for additional data file

Genes (8): BCAN, CFAP126, ECE2, ERICH3, PHF24, PLPPR1, SLC9B1, TERB2
Column: JCMM-24-11254-s001.xlsx-Supplementary_Table_1-miRDB_mirDIP
Caption: Table S1  Click here for additional data file

Genes (74): AARD, ABTB3, ADRA1A, AMPD3, ASB11, B9D1, BRSK2, CCDC175, CCR9, COLEC10, COX6C, CSMD3, CUBN, DCC, DOK6, DPP10, EFNA2, FBXO36, FECH, GABRR2, GPR6, GRP, HGF, ITGA8, JDP2, KCNJ3, KCNN3, LHX3, LRRC27, LSAMP, MACC1, MBOAT2, MTHFS, MYOCD, NDST3, NDUFC2-KCTD14, NME9, NSG1, OGFRL1, PGBD5, PGR, PIK3CA, PLAAT5, PLEKHM3, PPIL6, PRKG1, PRPSAP2, PRR9, PVR, RAB3C, RGS8, SCAI, SCN2A, SGIP1, SLC16A12, SLC17A6, SLC5A7, SMIM17, SOX8, ST20-MTHFS, STX11, STX5, SV2C, TFPI2, TRABD2B, TXNRD3, URB1, VPS53, ZBTB25, ZC3H12D, ZNF426, ZNF568, ZNF705A, ZNF831
Column: JCMM-24-11254-s001.xlsx-Supplementary_Table_1-miRDB_TargetScan
Caption: Table S1  Click here for additional data file

Genes (44): AICDA, CA7, CAMK2A, CEP112, CEP128, COL11A2, CSDC2, DNAJC5B, DTX4, FBXO30, FNDC4, GNAZ, GRIK3, HLX, HNF4G, IGF1, JAZF1, LEP, MAGI2, MAPK8IP3, MBD2, MDGA1, MMP13, MOSMO, NAP1L3, NCS1, NTRK2, RASGRF1, RBFOX1, RNF207, RUNX1T1, SAMD10, SCN3B, SHISAL1, SLC26A11, SLC6A4, SP7, ST8SIA4, STK32B, TMEM121B, TMEM233, TSPYL5, UNC80, ZNF827
Column: JCMM-24-11254-s001.xlsx-Supplementary_Table_1-mirDIP_TargetScan
Caption: Table S1  Click here for additional data file

Genes (5): GFOD1, HDAC9, ODF2, PTPN3, STBD1
Column: JCMM-24-11254-s001.xlsx-Supplementary_Table_1-starbase_microRNA_mirDIP
Caption: Table S1  Click here for additional data file

Genes (187): ACTR6, ADAM9, AGMAT, ALDH7A1, APH1B, ARID4A, ARK2N, ASXL1, ATG10, BCL2L10, C21orf91, C22orf39, C2CD2L, C7, CASD1, CASP8, CCBE1, CCDC82, CDADC1, CEP76, CGRRF1, CLIC4, CNST, COX8A, CPNE3, CXCL16, DAZL, DCK, DDHD2, DDX17, DDX3Y, DET1, DISC1, DNAJC19, DNAJC5, DOCK8, DUT, EHD1, EID1, EIF2AK4, ERAP1, ERI1, ERI2, EXD2, EXOC2, F10, F2RL2, FAM8A1, FAR2, FCHSD2, FGD4, FKBP3, GAPT, GCNT4, GFM1, GLCCI1, GLRX5, GLS, GPAT2, GPATCH2, GPC4, GRPEL2, GTF2H2C, HCLS1, HDHD3, HNRNPA1, HNRNPL, HOOK1, HOXD13, IFI44, IL18R1, IL24, IMPA2, INTS2, IQGAP2, ITPKB, JAG1, KBTBD4, KLC1, KLHL18, LARP4B, LGALS3, LIPA, LRP8, LYSMD4, MAD2L1, MAD2L1BP, MAGT1, MAP1S, MAPK13, MAPK9, MCM4, MIPOL1, MKRN3, MON1B, MRPL42, MRPL45, MSTO1, MTMR1, MYPN, NCKAP1, NEDD8, NIN, NKX3-1, NOD1, NUP133, NUP155, ORMDL3, OSTM1, PAQR7, PAXIP1, PCDHB12, PEBP1, PHF11, PHF5A, PIGG, PKP2, PKP4, PLA2G15, PLA2R1, PMAIP1, PRRG1, PTPDC1, PXDN, RAB27A, RAB5A, RASSF8, RBP5, RNF217, ROCK2, RRAGD, RRP8, RSPO2, S100PBP, SBK1, SEC22C, SELE, SGTB, SHQ1, SLC16A14, SLC35F5, SLC6A15, SLCO4A1, SLFN12, SLIT1, SLU7, SMARCD1, SNRPN, SNUPN, SNURF, ST3GAL5, STEAP2, STOM, SUSD1, SWAP70, SYK, TAF1, TLCD5, TMED10, TMEM87B, TOR1A, TOR1AIP1, TP53, TP63, TPT1, TSEN34, TSFM, TUBB2A, UBR3, UGT2B28, UQCR11, VAMP3, VBP1, WDFY2, WDR33, WDR36, XKR6, ZBTB6, ZEB1, ZFY, ZIK1, ZNF146, ZNF384, ZNF493, ZNF544, ZNF566, ZNF627
Column: JCMM-24-11254-s001.xlsx-Supplementary_Table_1-starbase_microRNA_TargetScan
Caption: Table S1  Click here for additional data file

Genes (32): ADAMTS6, ADGRA3, ADGRG6, ADGRL2, BEX3, CEMIP, CIPC, EDRF1, HIPK2, KDM7A, KMT5A, KMT5B, MAIP1, MAP3K14, MIGA2, MTURN, NCBP3, NEMP2, OTULIN, PCNX1, PLEKHJ1, PLPP3, RETREG3, RIPOR2, SCAF11, SELENON, SSH1, SUSD6, TLNRD1, USF3, WDCP, ZEB2
Column: JCMM-24-11254-s001.xlsx-Supplementary_Table_1-starbase_miRDB_mirDIP
Caption: Table S1  Click here for additional data file

Genes (117): ACTR8, AGPS, AKR7A2, AMOTL1, APOO, ARL6IP1, ARNT2, ASH2L, ATF2, ATG2A, BICC1, BNIP2, BOD1L1, C19orf25, C5orf63, CCNT1, CDC14A, CDC42EP3, CDS2, CECR2, CEP57L1, CHML, CLN8, CLOCK, CLSTN2, COMMD3-BMI1, COPZ1, DAAM1, DMXL2, EDIL3, EDNRB, EPC1, ERCC8, FAM169A, FBXO46, FEM1B, FMN1, GALNT12, GCSAM, GIGYF2, GLP1R, GLRX, GNPNAT1, GPT2, GTF2A1, GTF3C4, HDX, HIPK3, HSPH1, IFITM10, JMJD8, KCNC2, KCNK5, KLF2, LATS2, LIF, LONP2, MAP7D3, MDN1, MGAT4A, MICAL2, MOCS3, MPP7, MR1, MSI2, MT1H, MYSM1, N4BP2L1, NR6A1, NUP210, NXPH1, PCDH10, PIKFYVE, PLD6, PNPLA7, PPP4R2, PRLR, PRR11, PSRC1, PTAR1, PTGFR, RAD54L2, RASEF, RCL1, RFC3, RNF19B, SESN1, SHANK3, SHPK, SLC12A2, SLC26A2, SLC36A4, SLC6A17, SLC9A7, SLIT2, SMAD4, SNX30, SPATA13, SPRY4, STOX2, STXBP6, TET3, TLCD4, TMEM50A, UBE2G1, UBFD1, URGCP, VPS37B, VSIG10, ZBTB20, ZC3H6, ZFP1, ZMYND11, ZNF189, ZNF510, ZNF619, ZNF780B
Column: JCMM-24-11254-s001.xlsx-Supplementary_Table_1-starbase_miRDB_TargetScan
Caption: Table S1  Click here for additional data file

Genes (236): AAGAB, ABHD2, ACVR2B, ADCY3, ADRB2, AFF1, AFF3, AFG3L2, AK2, ALDH4A1, AMMECR1, AMOTL2, ANKFY1, ANKRD12, ANO6, AP2B1, APC, APLNR, ARF6, ARPP19, ASAP1, ATOH7, ATXN1, BACE1, BAHD1, BCLAF1, BHLHE41, BLCAP, BLOC1S5, BMPR2, BNIP3L, C1GALT1, CA12, CACYBP, CAPN7, CBX5, CCDC47, CCNA2, CDC27, CELF1, CEP41, CFDP1, CIT, CMTM4, COBLL1, CPD, CTDSP2, DENND5B, DERL1, DIDO1, DIPK1A, DIRAS1, DNAJB9, DNAJC16, DROSHA, DVL2, ECE1, EFNA3, EGR3, ELAVL1, ELMO1, ENC1, EVI5, EXOC5, FBRSL1, FOXN3, FYN, FZD3, G6PC3, GIPC1, GPD1L, GPR135, GZF1, HAPSTR1, HAS2, HAT1, HMGB3, HTT, HYCC2, IER3, IL10, IL16, ITGB8, ITPKC, JPH1, KATNBL1, KCTD21, KDM4B, KIAA0513, KLF12, KMT2A, KPNA6, KRR1, LASP1, LGR4, LIN7C, LPGAT1, LPL, MAN2A2, MAP3K12, MAP4K3, MAPT, MEF2C, MMS22L, MNT, MOB1B, MOSPD3, MS4A1, MSL2, MVB12B, MYCBP, NAA50, NAP1L5, NAV1, NFAT5, NUDT21, OPA1, OPHN1, ORC5, OSBPL11, OTUD4, PAN3, PCDHA9, PCGF3, PDLIM4, PDLIM5, PER2, PHF13, PHGDH, PIGK, PITHD1, PJA2, PNRC2, POGLUT3, PPIL4, PPM1G, PPM1H, PPME1, PPP1CB, PPP1R12A, PPP3R1, PPP4C, PRKCD, PRKD3, PRPF19, PRRC2C, PSD3, PTGR3, PXN, RAB11FIP2, RAB20, RAB33B, RABGAP1, RALGPS1, RAP2C, RASAL2, RASSF5, RBM12B, RELT, REPS2, RESF1, RICTOR, RIMS4, RLIM, RND3, RSF1, SAV1, SEMA4F, SERINC3, SERTAD2, SETD7, SLC10A7, SLC20A1, SLC39A13, SMAD2, SMC1A, SMCHD1, SMCR8, SMG1, SMIM14, SMURF2, SNAI1, SNX18, SOCS4, SOCS6, SOWAHC, SP1, SREK1IP1, SRGAP3, SRSF9, SSX2IP, STAM2, STAT1, STK40, STMN1, STX6, SURF4, SV2A, SYDE1, TAB2, TBK1, TBKBP1, TBP, TENT4A, TGFBR1, TGIF2, TMEM123, TMEM167A, TMEM237, TMEM33, TMOD2, TMTC2, TOP1, TRIM44, TTC9, TTL, U2SURP, UBASH3B, UBE2K, UBE4A, UFL1, UQCC1, USP21, VGF, VPS37A, WDTC1, XIAP, YES1, YTHDF3, ZKSCAN2, ZNF395, ZNF516, ZNF579, ZNF618, ZNF704, ZRANB1
Column: JCMM-24-11254-s001.xlsx-Supplementary_Table_1-starbase_mirDIP_TargetScan
Caption: Table S1  Click here for additional data file

Genes (28): ADAM12, ADORA1, C14orf93, CHL1, CIAO1, DDX5, EFNA5, FCRL2, FGF7, FGL2, GNL3L, HCRTR1, HSBP1L1, HSPA1L, IQCH, KRTAP13-2, LCN8, MAGEC1, PM20D1, PTGER2, RSAD2, SH3TC2, SPATA16, STOX1, STXBP5, SYNPO2, ZNF746, ZNF80
Column: JCMM-24-11254-s001.xlsx-Supplementary_Table_1-microRNA_miRDB_TargetScan
Caption: Table S1  Click here for additional data file

Genes (39): ABCC4, ATP5MC3, BAK1, CCDC68, CCN4, CXCL11, CYSLTR2, EBI3, FGF1, FGF14, GABRB3, HOXB5, IFNG, KCNA6, LHFPL6, NEGR1, NEUROD4, NFATC2, NOL4, NRIP2, NUDT13, PRKD1, RPF1, RSU1, SHROOM2, SLC38A4, SLC8A1, STIMATE, TCHH, TCIM, TENT4B, TOX, UBE2NL, VASH2, VGLL2, WDR7, ZC3H12B, ZNF536, ZZZ3
Column: JCMM-24-11254-s001.xlsx-Supplementary_Table_1-microRNA_mirDIP_TargetScan
Caption: Table S1  Click here for additional data file

Genes (47): ADAMTSL1, ADAMTSL3, ANK1, ASIC1, BEND4, BMP3, BMPR1A, CACNG2, CCNYL1, COL19A1, CRACDL, DCX, DLGAP3, DMRT3, EEPD1, ENPEP, ERC2, GRIN2A, HMGN1, ICOS, IGLON5, KAT2B, KCNA1, KCNA4, KLHL4, LHX8, MICAL3, MICU3, MYT1, NFASC, NHLH2, NKAIN1, NTN1, PAXBP1, PDZK1IP1, PKNOX2, PRDM16, PTPRT, RGS6, RXRA, SAP30BP, SLC24A4, ST14, STMN2, TBR1, USP49, WNT3A
Column: JCMM-24-11254-s001.xlsx-Supplementary_Table_1-miRDB_mirDIP_TargetScan
Caption: Table S1  Click here for additional data file

Genes (10): BBS7, CAMTA1, LARP4, PATZ1, PLCH1, PNKD, POM121, SLC13A3, TRIL, ZNF346
Column: JCMM-24-11254-s001.xlsx-Supplementary_Table_1-starbase_microRNA_miRDB_mirDIP
Caption: Table S1  Click here for additional data file

Genes (59): ALDH5A1, ALG10, AP3D1, ARHGEF37, ARL2BP, CEPT1, CHMP2B, CLEC1A, CMKLR1, COG7, CPPED1, CSMD1, DAP3, DBF4B, DHTKD1, ENOX2, ENPP5, ENTREP3, FSIP1, GLYATL1, GRAMD1B, HEATR5A, HLA-DRA, IFNAR1, INA, INPP4A, LGALS8, LIPT2, LMLN, MAGEF1, MT1G, NOLC1, NSA2, PAQR5, PCDH9, POP1, PPM1K, PPP6C, RCAN1, RFXAP, RHOT1, RRP12, SCN9A, SIN3A, SLC46A1, SLC46A3, TCEA1, TMEM170A, TMEM184A, TOM1L1, UTP23, YPEL1, ZBED11, ZNF140, ZNF334, ZNF431, ZNF678, ZNF708, ZNF75A
Column: JCMM-24-11254-s001.xlsx-Supplementary_Table_1-starbase_microRNA_miRDB_TargetScan
Caption: Table S1  Click here for additional data file

Genes (154): ABHD13, ACAP2, ACVR1, AHSG, AMMECR1L, ANK2, APAF1, ARHGEF6, ARID1B, ASB3, ATP8B2, ATRN, ATRX, ATXN10, BBX, BCORL1, BEND7, CAB39L, CACNB2, CADM1, CAMK2D, CCDC120, CD55, CDC42, CDK5R1, CFL2, CHIC1, CLPP, CPEB4, CYTH1, DCTN4, DGKE, DNAJC6, DNM3, DUSP16, EFR3A, EPAS1, EPS15, ERLEC1, EXOC8, FAM120A, FAM13A, FAS, FGF13, FLRT2, FOXJ3, FOXN2, FOXN4, FRAS1, FZD7, GALNT5, GDA, GK, GOLGA8A, GTF2H2, H2AZ1, H3-3B, H3-5, HOXB3, HUNK, ID3, IL1RAP, INSIG1, KIF1B, LAPTM4B, LBH, LDLR, LETMD1, LRP5, MAGI1, MANEAL, MAPKAPK3, MARCKS, MATCAP2, MBNL2, MEIS2, MN1, MREG, MRS2, MTMR7, NAA15, NAP1L2, NECAP2, NEK1, NEK2, NKTR, NLN, NPTX2, NRG1, OGA, PAPSS2, PDE3A, PDE6B, PDE6D, PDK1, PDLIM2, PIGA, PKIB, PLAA, PLAU, PLEKHH2, POLR3G, PPAT, PTER, PTGFRN, PURA, RAB3IP, RAD1, RALA, RET, RGS1, RIGI, RNF111, RNMT, RO60, RORB, RUVBL2, SAMD9L, SCD5, SEC61A1, SECISBP2L, SLC16A1, SNX25, SRPK2, SS18, SSTR1, STIM2, SUZ12, SYT4, TCHP, THAP1, THAP2, TM2D3, TMEM135, TMX1, TNKS, TOMM40L, TOPBP1, TRIM37, TRIM5, TSLP, TSPAN6, TTC3, UBE2Q1, UBR1, VCAN, VEGFB, VOPP1, WASL, ZFHX4, ZNF280C, ZNF385A, ZNF597, ZNHIT6
Column: JCMM-24-11254-s001.xlsx-Supplementary_Table_1-starbase_microRNA_mirDIP_TargetScan
Caption: Table S1  Click here for additional data file

Genes (336): ABAT, ABHD17B, ABHD17C, ABHD6, ABITRAM, ABL2, ACACA, ACLY, ACVR1C, ACVR2A, ADAMTS5, AEBP2, AFAP1, AGFG1, AGGF1, AGO2, AGPAT3, AGRN, AIDA, AK4, AKIRIN2, ALG8, ALG9, ANKRD17, ANKS1A, ANTXR2, AP1G1, ARB2A, ARHGAP32, ARHGAP5, ARHGEF26, ARHGEF7, ARID5B, ARL4C, ATAD2B, ATF3, ATP13A3, B4GALNT4, BAZ2B, BCL7A, BLTP3A, BRWD1, BRWD3, BTG1, C1orf21, C2CD2, CABLES2, CALM3, CALU, CAPN15, CAPRIN2, CASC3, CBLB, CCDC71, CCDC92, CCM2, CD2AP, CD44, CDC25B, CDC42BPB, CDIP1, CDK14, CDK18, CDK6, CDK8, CELF2, CEP85L, CERS6, CHD7, CHERP, CHKA, CHST2, CLCN5, CNTNAP2, COL5A1, COLGALT2, CREB1, CREBRF, CRTC1, CSNK1D, CSNK1G1, CTH, CYP1B1, DCAF12, DCAF7, DCP1A, DCP2, DDAH1, DENND11, DNAJC27, DOT1L, DPY19L3, E2F6, EEIG1, EFHD2, EHF, EI24, EIF2S2, ELFN2, EML1, ENAH, EPHB2, EPS8, ERI3, F3, FAM217B, FAM222A, FAM222B, FAM76B, FBXO34, FNBP1, FNDC3A, FOXO3, FOXP4, FRMD6, FUBP3, FZD4, GALNT1, GATAD2A, GATC, GCNT2, GFPT1, GLTP, GNA13, GNB4, GOLGA1, GOLT1B, GRSF1, GSE1, GSK3B, GSPT1, GTF2I, GYS1, HEG1, HIP1, HIVEP3, HMBOX1, HMGCR, HMGCS1, HOXA5, HOXC11, HS2ST1, HSDL1, ID4, IKZF2, INIP, INO80D, INSR, IPMK, ITGA5, JMY, KCMF1, KIAA0319L, KLHDC3, KLHL29, KMT2C, LDLRAD4, LIMK2, LIN7A, LONRF2, LPIN2, LRBA, LRP6, LRRC8B, LYPD3, LZTS3, MAL2, MAP1B, MAP2K7, MDFI, MDM4, MED12L, MED13L, MFSD2A, MIER2, MITF, MKLN1, MMGT1, MMP16, MRPS14, MSN, MSTN, N4BP1, NABP1, NAV2, NCALD, NCOA3, NECAP1, NEO1, NEURL1B, NFIA, NFIB, NFKBID, NGFR, NPAS3, NPTN, NR2C2, NRAS, NRCAM, NREP, NSD1, NXF1, OAF, OLFM3, ONECUT2, PAIP2B, PAK6, PALM2AKAP2, PDE10A, PDPK1, PEAK1, PGAP1, PGM2L1, PIK3R1, PITPNM2, PLAGL2, PLEKHH1, PNISR, POGLUT1, PPARA, PPM1E, PRICKLE2, PRKAA2, PRKCH, PRKX, PRR14L, PRR3, PSEN1, PTPN9, PTPRJ, RAB11FIP1, RAB14, RALGAPA2, RAP2B, RAPH1, RASSF3, RBBP5, RBPMS2, RC3H1, ROR1, RORA, RPN2, RUNX1, SCN1A, SEC62, SEMA4C, SEMA6D, SENP1, SERP1, SERTAD3, SFSWAP, SH3BGRL2, SH3GL3, SHB, SIPA1L3, SLC18B1, SLC1A2, SLC22A23, SLC25A25, SLC25A44, SLC27A4, SLC30A7, SLC5A3, SLC6A6, SLC7A11, SLC7A2, SMAD5, SMOC2, SNX10, SNX12, SOS1, SOWAHA, SOX7, SP6, SPIDR, SPTLC2, SPTY2D1, SREK1, SRGAP2, SRRM2, SRSF1, SSBP2, SSRP1, STK10, STRBP, SUCO, SUMO2, SYNJ1, SYT1, SZRD1, TARDBP, TCEANC2, TEAD1, TICRR, TMA7, TMEM170B, TMEM248, TMEM25, TNRC6B, TRAF3, TRAPPC8, TRPV3, TSC22D2, TSLIG3A, TXLNG, UBN2, UGCG, UNC5D, USP31, USP51, VANGL1, VAV2, VCF1, WBP1L, WDR37, WIPF2, WNK3, YAP1, YPEL2, ZBTB10, ZBTB18, ZBTB41, ZCCHC24, ZFAND3, ZFHX3, ZFP36, ZFX, ZMAT3, ZNF106, ZNF148, ZNF268, ZNF329, ZNF470, ZNF609, ZNF783, ZNF81
Column: JCMM-24-11254-s001.xlsx-Supplementary_Table_1-starbase_miRDB_mirDIP_TargetScan
Caption: Table S1  Click here for additional data file

Genes (81): ANK3, APBA2, ARX, BEST1, BRSK1, CA10, CABP1, CD28, COLQ, CRISP2, CYP39A1, DCHS2, DGKG, DKK2, EMCN, ENDOU, FBLN2, FCRL1, FOXA3, FRS3, GABRP, GLRA2, GORASP1, GRAMD1C, GRIN3A, HAPLN1, HCN4, HORMAD2, INPP5J, INSM2, KCNJ1, KCNJ16, KCTD4, KCTD8, KIAA1549, KLHL31, MXI1, NCAM1, NCOA5, NETO1, NEUROD6, NRARP, NRK, PAQR9, PDPN, PF4, PF4V1, POU2F3, PRMT8, PTCH1, PTGDR, RAD9B, RALYL, RCAN2, RGPD3, RGPD4, RGPD8, RNF8, RS1, SCAMP1, SH2D3C, SLC24A1, SLC35F4, SLC9A4, SLITRK1, SMAD9, SMPD3, SRL, STAB2, SUSD5, TAPT1, TBC1D8B, TMEM91, TMPRSS7, TRAF3IP3, TRERF1, TRIM50, UNC13C, VAT1L, VIP, ZNF230
Column: JCMM-24-11254-s001.xlsx-Supplementary_Table_1-microRNA_miRDB_mirDIP_TargetScan
Caption: Table S1  Click here for additional data file

Genes (502): ABCA1, ABCA12, ABCB9, ABCD3, ABHD5, ACTA2, ADAM19, ADAMTS10, ADCY6, ADD1, ADD3, ADORA2B, AFF4, AKAP7, AKIRIN1, ALCAM, AMD1, ANKIB1, ANKRD40, AOX1, APOOL, APPBP2, AQP11, ARF3, ARFGEF1, ARHGAP12, ARHGAP21, ARHGEF9, ARID2, ARL13B, ARL4D, ARMC8, ARRDC4, ARSJ, ASAH1, ASB7, ASPH, ATP11C, ATP1A2, ATP2B1, ATP6V1A, B3GNT7, B4GALT3, BAG2, BBC3, BCL3, BCOR, BEND3, BLTP1, BMAL1, BMI1, BNIP3, BRPF3, BTG2, C11orf58, C1orf52, C2CD4A, C6orf120, CAB39, CACNA1A, CACNA2D3, CALCRL, CALD1, CAND1, CAP2, CAPZA1, CBFA2T3, CBFB, CBX1, CCDC149, CCDC28B, CCDC85A, CCNC, CCNG1, CCNJ, CCNK, CCNT2, CCNY, CDH11, CDH5, CDR2, CDS1, CDYL, CEP135, CHD2, CHST1, CKAP4, CLCN3, CLK2, CNN3, CNOT1, CNOT7, CNR1, CNTLN, COL21A1, COL27A1, CPEB3, CPNE8, CREB3L2, CSF1, CSRNP1, CSRP2, CTCF, CTU1, DAZAP2, DCUN1D4, DEPDC1B, DIS3, DLL4, DNA2, DNAAF9, DNAJC12, DNAJC13, DPY19L4, DPYD, DTNA, DUSP5, DYNC2LI1, DYNLL2, DYRK1A, E2F7, EBF3, EDAR, EDEM3, EDNRA, EFNB2, EGFR, EGLN1, EHD3, EIF5, EIF5A2, ELAVL2, ELL2, EN2, ENOX1, EPB41, EPB41L1, EPB41L4A, EPHA4, ERG, EXOSC1, EYA1, EYA4, FAM133B, FAM171A1, FAM184A, FAM193B, FAM199X, FAM78A, FASTKD5, FBLN5, FBXO10, FBXO33, FBXO45, FBXW7, FGD6, FHIP2A, FLRT3, FN1, FOSB, FOXO1, FOXP2, FRYL, GAB1, GALNT3, GALNT7, GATA2, GATA3, GATA6, GCA, GCC2, GCH1, GDF6, GEM, GFPT2, GNG12, GNS, GOLM1, GOSR2, GPAM, GPD2, GRB2, GREM1, GRIN2D, GRM5, GSPT2, GXYLT1, HBEGF, HDHD2, HERC3, HIC1, HINT3, HIVEP2, HNRNPF, HOXA10, HOXA13, HOXB8, HOXC6, HSD17B12, HSPD1, HYCC1, HYOU1, ID2, IGF2BP3, IKZF1, IKZF5, IL6ST, ING5, INPP1, IRF4, IRS1, ISL1, ITCH, ITGA2, ITSN2, JMJD1C, KBTBD8, KCNK2, KCTD14, KDM3A, KHSRP, KIF3A, KITLG, KLF3, KPNA3, KPNB1, KRAS, LBR, LCOR, LIFR, LIMK1, LIN28B, LITAF, LONRF1, LOX, LPAR6, LPCAT1, LPIN1, LRATD2, LSM12, LYSMD3, MAGI3, MAN2A1, MAP2K4, MAP3K4, MAPK14, MARK1, MATN3, MBTD1, MED13, MED14, MED28, MEPCE, MET, MFHAS1, MFSD6, MIER3, MINPP1, MKNK2, MLPH, MMD, MRPS25, MS4A7, MSL1, MTMR4, MTSS2, MYH10, NCKAP5, NCOA1, NCOA7, NDUFS4, NEBL, NECAB1, NEDD4, NEK6, NEURL4, NF1, NFE2L2, NFIL3, NHS, NIPAL4, NLK, NMB, NOVA1, NPEPPS, NR1D2, NR2F2, NR2F6, NR3C1, NR5A2, NRBF2, NRIP1, NRP2, NRXN1, NUP153, NUS1, NXT2, OSBPL10, OTX2, PAIP2, PANK1, PAPPA, PARD6B, PAX9, PCDH7, PDE3B, PDE7B, PDE8B, PDGFRA, PDHX, PDIA5, PDK4, PDS5B, PEDS1-UBE2V1, PEG10, PELI2, PHB1, PHLPP2, PIP5K1B, PKIA, PKN2, PLAG1, PLCL2, PLD1, PLK2, PLXND1, POM121C, POU3F2, PPARG, PPIF, PPM1B, PPP1CC, PRKCB, PRR16, PSMA1, PSPC1, PTCHD1, PTGER3, PTGER4, QKI, RAP1B, RAP2A, RAPGEF2, RARA, RBMXL1, RCBTB1, RCOR3, RELN, REPS1, RFX3, RGL2, RGPD5, RGPD6, RGS17, RIT1, RMND5A, RNF139, RNF141, RNF144A, RNF182, RNF38, RNGTT, RPGRIP1L, RPN1, RPS6KA5, RPS6KB1, RREB1, RSBN1L, RSPO3, RTKN2, RUFY3, RYBP, SATB2, SBF2, SDC2, SEC22A, SEC24A, SEH1L, SEMA6A, SEMA7A, SERBP1, SESN2, SETD5, SFRP1, SFXN2, SFXN4, SGMS1, SGPP1, SH3RF1, SHC4, SHE, SIK1, SIX1, SLC16A10, SLC25A16, SLC35A3, SLC35F1, SLC35F3, SLC39A11, SLC6A1, SLCO5A1, SLFN11, SLFN5, SMAD1, SMARCA1, SNAP25, SNN, SNRNP27, SORL1, SOX11, SPATA2, SPRY2, SRP19, SS18L1, ST3GAL6, ST6GALNAC3, STAC, STAG1, STARD7, STK39, STX16, STYK1, SUB1, SYNRG, TAB3, TAF5L, TAOK1, TBC1D4, TET1, TFAP2B, TFPI, TGFBR3, TGOLN2, THOC1, THRB, TLK2, TMBIM6, TMCC1, TMED5, TMEM126B, TMEM41B, TMEM68, TMEM9B, TMSB10, TMTC4, TMUB1, TNIK, TNPO1, TNRC18, TOR2A, TPR, TRIM2, TRIM23, TSC1, TSPYL1, TTC39A, TTC39B, TXN2, UAP1, UBE2D1, UBE2F, UBE2N, UBE2V1, UBE2W, UBR5, UGT8, UNKL, USP25, USP42, USP46, VANGL2, VAPB, VAV3, VDAC3, VEGFC, VPS13A, VPS26B, WDR35, WDR43, WEE1, WNK1, WSB1, XPO1, YPEL3, YWHAB, YWHAQ, ZBTB34, ZBTB39, ZBTB42, ZBTB44, ZDHHC17, ZFP36L1, ZFP36L2, ZHX1, ZIC5, ZMYM4, ZNF100, ZNF124, ZNF350, ZNF608, ZNF800, ZNF84
Column: JCMM-24-11254-s001.xlsx-Supplementary_Table_1-starbase_microRNA_miRDB_mirDIP_TargetScan
Caption: Table S1  Click here for additional data file

Paper: PMC7576224 (part 2 of 2)
